Paper: PMC8911318
Gene lists read by software from the paper's tables and supplementary files (Rummagene). Names were converted to human gene symbols, whatever the organism studied; row order is not kept.

Column: v1.xml-Table_2-NRG1_fusion_partner
Genes (6): SDC4 CLU SLC3A2 ATP1B1 APP CD74
